Paper: PMC4226719
Source: Rummagene, which extracts columns of genes from supplementary tables. Genes are given as human symbols even where the study used another organism, and not in the table's order.

Column: oncotarget-05-8750-s001.pdf-0-Unnamed_0
Caption: overall R2-value of .744 (Figure 3A). This correlation was also present in individual samples (**Supplemental Figure 1**)
Genes (28): ABCG1, ACP5, ADCY9, ADSS1, CHST11, CPEB3, DNM3, EME2, FAM219A, GCLM, GPC4, HACD4, ITGB2, MGLL, MMP14, MOCOS, MPC1, MTSS1, NMNAT2, PLCB2, PREX1, PRPH, PTK2B, TLR5, VAMP2, VSTM4, ZNF727, ZNF750

Column: oncotarget-05-8750-s001.pdf-1-NAAA
Caption: overall R2-value of .744 (Figure 3A). This correlation was also present in individual samples (**Supplemental Figure 1**)
Genes (37): ABCA7, ADIPOR1, ANKRD18A, BLVRB, BSCL2, ETV3, EYA3, FLCN, GNAI1, HLA-A, HPCA, HSF4, HTATIP2, IER5, LRATD1, MAPK7, MCEE, MNT, MYZAP, PHF12, PKIA, PRKAR2A, RASD1, RNASEL, RPRML, SCN5A, SEC22B, SERINC3, SLC25A28, STARD13, STIM1, SYNM, TIMP2, TMEM200C, TSSK6, UQCRHL, ZNF486

Column: oncotarget-05-8750-s001.pdf-2-KIAA1614
Caption: overall R2-value of .744 (Figure 3A). This correlation was also present in individual samples (**Supplemental Figure 1**)
Genes (39): ATP1B3, CALCOCO2, CHMP5, CLIC2, DYNLL2, ENTPD5, ESRRA, ESYT3, FAM89A, GABARAPL2, GON7, GOSR2, KBTBD4, KLHL36, LPIN3, MAP3K10, MAP3K20, MCOLN1, MEF2D, MFSD1, MID1IP1, NIBAN2, OXNAD1, PLEKHM1, PPT2, PRPF8, PSMD1, PYGB, RNF139, S100A6, SLC49A4, TECPR1, TM9SF2, TMBIM1, TOM1, WDR81, ZBTB43, ZDHHC1, ZNF319

Column: oncotarget-05-8750-s001.pdf-3-GPR137
Caption: overall R2-value of .744 (Figure 3A). This correlation was also present in individual samples (**Supplemental Figure 1**)
Genes (36): AFAP1L2, ARMH4, ATXN7, BCAS3, CLPX, COPA, EMC3, ENDOD1, FTO, H2AZ1, HECTD3, HSPA9, KIF17, KLC4, KLHL18, MEAK7, MKRN1, NUFIP2, OSBP, PIAS1, PSAP, PTPDC1, RAB7A, RIN3, RSPRY1, RXRA, SCAMP2, SEC24C, SKIC2, SLC25A44, SQSTM1, STX12, SURF4, THAP6, YIPF5, ZNF555

Column: oncotarget-05-8750-s001.pdf-4-HCCS
Caption: overall R2-value of .744 (Figure 3A). This correlation was also present in individual samples (**Supplemental Figure 1**)
Genes (38): ASTN1, ATG12, BCLAF3, CARF, CCDC88C, DZANK1, ECD, FRG1, GADD45G, GATAD1, GIT2, H1-2, HNRNPDL, IFNGR2, ING5, LAMTOR3, MAP7D3, MDH1B, NADK2, PHC1, PIGB, PPHLN1, RBM19, RHOA, RNF44, RTEL1, SECISBP2L, SPDL1, TAF12, TCEAL8, TLNRD1, TM2D3, TOP2B, USP42, WWC2, ZCCHC8, ZNF407, ZSCAN9

Column: oncotarget-05-8750-s001.pdf-5-RNF138
Caption: overall R2-value of .744 (Figure 3A). This correlation was also present in individual samples (**Supplemental Figure 1**)
Genes (38): ALG10B, ANAPC7, APAF1, C1orf52, CCDC14, CROCC, DLG1, EIF3C, FJX1, H2BC12, HEMK2, IDI1, IPO8, LRRC40, MNAT1, MTX3, NACA, NDUFA5, NEDD4L, NPHP3, NPM1, PHKA2, POLR1C, PPA2, PRKD2, PTRHD1, RAB3IP, RSL1D1, SMIM30, SUDS3, TDRD3, TTC33, UCK2, WARS2, ZNF140, ZNF169, ZNF74, ZNHIT6

Column: oncotarget-05-8750-s001.pdf-6-DCBLD2
Caption: overall R2-value of .744 (Figure 3A). This correlation was also present in individual samples (**Supplemental Figure 1**)
Genes (38): ADM5, C12orf60, CAPS, CEP135, COMMD10, DPH5, DTWD1, F2RL1, FAM161A, FBRSL1, FUT1, GLB1L2, HSPG2, IMMP2L, L3MBTL3, LBR, LONRF1, MCOLN2, NFATC2, NFKBIE, NLN, NOPCHAP1, PCDHB16, PGM2L1, PRKCI, RSL24D1, RTKN2, SEPHS1, SERF1B, SGTB, TFAP4, TMA16, TMEM183A, TMEM220, TSHZ1, WDR77, ZNF596, ZNF681

Column: oncotarget-05-8750-s001.pdf-7-CHRNA10
Caption: overall R2-value of .744 (Figure 3A). This correlation was also present in individual samples (**Supplemental Figure 1**)
Genes (18): ADGRA3, ALKBH2, APOC1, ARNT2, BEND3, CKAP4, DGKA, EEF2KMT, EGFL8, FAM133B, GPHA2, KLF5, MECOM, PLCE1, POLR3G, PUS7, SYCE1L, TES
